Paper: PMC13764969
Source: Rummagene, which extracts columns of genes from supplementary tables. Genes are given as human symbols even where the study used another organism, and not in the table's order.

Column: v1.xml-Table_2-Serial_Number; v1.xml-Table_6-Sample_Number; v1.xml-Table_8-Samples
Genes (15): RPS13, RPS5, RPS25, RPS15, RPS16, RPS19, PSMD1, RPS24, RPS27, RPS26, RPS21, RPS20, RPS18, RPS23, RPS17
